Paper: PMC3076104
Gene lists read by software from the paper's tables and supplementary files (Rummagene). Names were converted to human gene symbols, whatever the organism studied; row order is not kept.

Column: v1.xml-Table_2-Gene; v1.xml-Table_3-Gene
Genes (14): NFKBIE IFNG TNF NFKB1 IL4 NOS3 IL12B IL10 IL1B SOD2 PTGS1 NOS2 PTGS2 SOD3
